Paper: PMC12435835
Gene lists read by software from the paper's tables and supplementary files (Rummagene). Names were converted to human gene symbols, whatever the organism studied; row order is not kept.

Column: jci-135-172198-s014.xlsx-Fig_6A-Unnamed_0; jci-135-172198-s014.xlsx-Supp_Fig_6B-Unnamed_0; jci-135-172198-s014.xlsx-Supp_Fig_6N-Unnamed_0
Genes (7): MPP4 MPP3 MPP2 NT5C2 FUT1 MATN1 LCK
